Paper: PMC6423912
Source: Rummagene, which extracts columns of genes from supplementary tables. Genes are given as human symbols even where the study used another organism, and not in the table's order.

Column: fpsyt-10-00116.nxml--Gene
Caption: metabolism of pyridoxine, whereas some lead to accumulation of reactive metabolites that inactivate PLP (**Table 1**)  Genes whose mutations cause defective PLP metabolism or inactivation of PLP through accumulation of reactive compoundsPNPOTNSALPPIGV, PIGL, PIGOPROSCPDXKALDH7A1MOCS2ALDH4A1
Genes (7): PDXK, ALDH4A1, PNPO, ALDH7A1, PLPBP, MOCS2, ALPL
